Paper: PMC4141808
Source: Rummagene, which extracts columns of genes from supplementary tables. Genes are given as human symbols even where the study used another organism, and not in the table's order.

Column: pone.0105707.s015.docx-0-Gene_name
Caption: 72°C. qPCR primers were designed using the Primer-Blast tool (http://www.ncbi.nlm.nih.gov/) and are listed in **Table S14**  List of oligonucleotides used in this study for the quantification of gene expression through q-RT-PCR in rabbit's cecal mucosa.(DOCX)  Click here for additional data file
Genes (10): ACTB MUC1 IL6 CXCL8 MUC13 SPDEF IL2 MUC4 GAPDH IL4

Column: pone.0105707.s008.docx-0-Gene_expression_profiles_in_Healthy_Control_rabbits
Caption: of all the genes was determined in cecal mucosa samples of all 30 rabbits (**Table S7**)  Gene expression profiles in all rabbits expressed as Fold Change relative to the average values of the ten rabbits in the Control group. (DOCX)  Click here for additional data file
Genes (9): MUC13 IL6 SPDEF TNF MUC4 IFNG IL2 CXCL8 MUC1
